Gene lists read by software from the paper's tables and supplementary files (Rummagene). Names were converted to human gene symbols, whatever the organism studied; row order is not kept.

Genes (99): FBXO47, TXNIP, GPD2, SYNGAP1, SSH3, OAS3, PPP2R5C, SPOCK2, PIP5K1B, LSP1, KIF2A, CALCB, S1PR1, PARP12, DOT1L, ZNF641, HERC5, BCL7A, RABGAP1L, ZBTB16, AGRN, IL27RA, TOLLIP, GGT1, RSAD2, SOCS2, DDX60, NLRC5, HELZ2, PLEKHF1, HP1BP3, MARCHF9, SLC11A1, IFIT1, NFKBID, IFI44, B3GALT4, IFITM1, SHFL, IFIT3, SPATS2L, TASP1, CIC, PRKCE, ATP10A, DGKZ, TRIM22, MAP3K6, PARP14, CD160, OASL, C16orf54, PDE7A, OAS1, SPATA31C1, CMPK2, USP18, IFITM3, BTLA, ZNF644, ISG15, SLC24A1, ANKFY1, RASSF2, YPEL3, BST2, PLSCR1, EIF2AK2, ZNF516, AUTS2, RIGI, MECOM, CHD7, GTPBP1, CIMAP1B, OAS2, CORO1B, MAEA, IRF7, IFI44L, DHX58, CCL1, USP36, IFIT5, SESTD1, LY6E, HK2, EPSTI1, CHST12, MKNK2, DDX17, CACNA1D, MBNL2, HLA-B, PSMB8, PARD3, LGALS3BP, EHD1, MX1
Column: pone.0129813.s003.xlsx-Sheet1-Unnamed_3
Caption: For the combined group, 183 CpG sites showed significant evidence of association (p<1.07E-07) (**S1 Table**)  DNA methylation sites associated with anti-dsDNA autoantibody production (p<1.07E-07) assessed by Wilcoxon rank sum tests for the combined dataset (n = 326).(XLSX)  Click here for additional data file

Genes (9): RABGAP1L, IFI44L, PLSCR1, RSAD2, IFIT1, NLRC5, OAS1, EIF2AK2, MX1
Column: pone.0129813.s004.docx-0-Gene_s
Caption: near OAS1 and NLRC5 were associated with anti-dsDNA autoantibody production at a p<0.01 threshold (**S2 Table**)  Assessment of genetic-epigenetic interactions using single nucleotide polymorphism (SNP) association results from a genome-wide association study of anti-dsDNA autoantibody production in SLE.(DOCX)  Click here for additional data file

Genes (77): EPSTI1, TRAF2, IFIT5, IFIT3, OAS2, NLRC5, RNF213, LAP3, PEAK1, SEC14L1, PNPT1, STAT1, TNK2, HLA-A, RP1L1, TRIM71, PHRF1, MX1, KLF7, IFI44, LY6E, XAF1, CIMAP1B, IFI27, ZCCHC2, ANKRD45, ISG15, PARP11, DPEP2, PLSCR1, ABHD15, OAS3, TRIM22, ATP10A, DDX60, IFITM3, IFI44L, SHFL, PARP14, SCT, TRIM25, ANKFY1, KLHDC7B, EIF2AK2, CMPK2, HERC5, BST2, RIGI, HLA-B, PELI2, PLXND1, HELZ2, IFITM1, IFIT1, OAS1, SAMHD1, LGALS3BP, SPATS2L, TRIM14, TRIM6-TRIM34, MAEA, C1QTNF4, PDE7A, RABGAP1L, UNC93B1, PARP12, PSMB8, TAP1, LRP5, GTPBP1, RSAD2, IRF7, SLFN12L, RAB11FIP1, AGRN, GGT1, USP18
Column: pone.0129813.s005.xlsx-Sheet1-Unnamed_3
Caption: were associated with at least two autoantibodies, indicating substantial overlap between the association results (**S3 Table**)  Association results assessed by multivariable linear regression for all SLE-related autoantibodies for all CpG sites associated with at least 1 autoantibody (p<1.07E-07).(XLSX)  Click here for additional data file

Paper: PMC4508022
